Paper: PMC11096297
Gene lists read by software from the paper's tables and supplementary files (Rummagene). Names were converted to human gene symbols, whatever the organism studied; row order is not kept.

Column: 262_2024_Article_3716.nxml-Table_1-Gene
Genes (6): GSS, GGT5, GSTA1, GPX1, GGT1, GPX4
